Paper: PMC12820071
Source: Rummagene, which extracts columns of genes from supplementary tables. Genes are given as human symbols even where the study used another organism, and not in the table's order.

Column: 41598_2025_32329_MOESM1_ESM.pdf-3-Gene; 41598_2025_32329_MOESM1_ESM.pdf-3-Symbol
Genes (13): TRAPPC6A BIN1 NECTIN2 CLU APOE ZNF112 TOMM40 APOC1 BCAM CLPTM1 APOC4 CLASRP BLOC1S3
